Paper: PMC12733106
Source: Rummagene, which extracts columns of genes from supplementary tables. Genes are given as human symbols even where the study used another organism, and not in the table's order.

Column: genes-16-01467.nxml-Table_2-Gene
Genes (11): BECN1, CRMP1, DCTN2, DISC1, GABARAPL1, GAPDH, GRIN2A, GRIN2B, MAPT, PRKN, SOD1

Column: genes-16-01467.nxml-Table_4-Gene; genes-16-01467.nxml-Table_5-Gene
Genes (8): CRMP1, DISC1, GABARAPL1, GRIN2A, GRIN2B, MAPT, PRKN, SOD1
